Gene lists read by software from the paper's tables and supplementary files (Rummagene). Names were converted to human gene symbols, whatever the organism studied; row order is not kept.

Genes (59): ACCSL AP5S1 APCDD1 ASPH ATPAF1 CARD10 CDH11 CPA4 CYP4F3 DHODH DHX33 DLEC1 DLK2 FAM221B FAM8A1 GCC1 GGT6 GLMN GMIP GREB1 KIF26B LARP1 MAD1L1 MSRB3 MYBBP1A NOS2 OR13G1 OR2G3 P2RX1 PLK4 POU3F3 PREX2 PTER RASAL2 RECK REG4 RHBDL3 RMND1 RNF157 RYBP SEBOX SERPINI1 SLC25A42 SMARCA4 THBD THNSL1 TMEM198 TMEM237 TNRC6C TRPM2 TSNAXIP1 TXLNB UEVLD VTN ZBED4 ZFAND3 ZNF853 ZNF862 ZNHIT2
Column: 41598_2020_79037_MOESM4_ESM.xlsx-WGS_Filter_Variants-Unnamed_74
Caption: total, 90 SNPs and 10 INDELs were obtained in this step (see Supplementary Table **S7**)  Supplementary Table S7

Genes (14): ADGRE2 CLEC20A CTC1 IGF2 KRT33A KRTAP4-7 OR13J1 OR2V2 OR51B4 OR52D1 OR5P2 PSMB6 SUMO3 TMEM167A
Column: 41598_2020_79037_MOESM4_ESM.xlsx-WGS_Filter_Variants-Unnamed_76
Caption: total, 90 SNPs and 10 INDELs were obtained in this step (see Supplementary Table **S7**)  Supplementary Table S7

Paper: PMC7747725
